Paper: PMC5022164
Source: Rummagene, which extracts columns of genes from supplementary tables. Genes are given as human symbols even where the study used another organism, and not in the table's order.

Column: 13068_2016_Article_612.nxml--Samples
Caption: high content were identified and the yields of these compounds were calculated in Table **5**  Main compounds yield of biomass fast pyrolysisAcetic acidG0G1G2G3G4G5C0C1C2C3C4C5
Genes (8): BAG6 C2 C3 C4A C5 C6orf47 GPANK1 PRB3
